Paper: PMC9325708 (part 1 of 2)
Source: Rummagene, which extracts columns of genes from supplementary tables. Genes are given as human symbols even where the study used another organism, and not in the table's order.

Column: 41467_2022_31873_MOESM3_ESM.xlsx-Data_S4-Unnamed_2; 41467_2022_31873_MOESM3_ESM.xlsx-Data_S5-Supplementary_Data_5_Unique_causal_proteins_for_each_brain_trait_and_shared_causal_proteins_between_examined_traits
Caption: a causal role in each trait by integrating 722 deep human brain proteomes (Table **S1**)  Supplementary Data 1-17
Genes (490): AAGAB, ABCA5, ABCB9, ABCF3, ABCG2, ACADM, ACADVL, ACE, ACOT1, ACOX2, ACP6, ACSS2, ACTR1B, ADAM10, ADAM11, ADAM23, ADCY3, ADCY9, ADD3, ADK, ADO, AKAP7, AKT3, ALG5, ALPL, ANKRD45, ANO5, AP3B2, ARFGEF2, ARHGAP1, ARHGAP12, ARHGEF25, ARL2, ARL3, ARL6IP4, ARSA, ASAP1, ASPHD1, ATG2B, ATG7, ATP13A1, ATP2B2, AVL9, B3GLCT, B4GAT1, BAG5, BLOC1S2, BLTP1, BLTP3A, BMERB1, BOLA1, BSN, CACNA2D2, CACNB3, CALB2, CALCRL, CALU, CAMK2G, CAMKK2, CAMLG, CAPG, CARM1, CARS1, CBR3, CCDC136, CCDC6, CCDC85A, CCDC90B, CCDC92, CCS, CCSAP, CD2AP, CD38, CDC42BPA, CDH13, CDH8, CENPV, CEP170, CFH, CFHR2, CGREF1, CHMP1A, CHMP2A, CHMP3, CHORDC1, CISD2, CKAP5, CKB, CLCN3, CNN3, CNNM2, CNTN2, CORO1A, CORO1C, CORO7, CPD, CPLX1, CPNE1, CPNE7, CRACDL, CSE1L, CTNND1, CTPS1, CTSB, CTSF, CTSH, CTU2, CUL2, CUL9, CWF19L1, CXADR, CYLD, CYP27A1, CZIB, DAGLA, DARS2, DCAF6, DCAKD, DCC, DENND1A, DEPTOR, DGKI, DGKZ, DIP2A, DIP2B, DIP2C, DLGAP2, DLST, DNAJA3, DNAJA4, DNAJB4, DOC2A, DOCK5, DPY19L1, DPYSL4, DPYSL5, DTD1, DTNB, DUS2, DYNLL1, EEFSEC, EFL1, EFNA3, EGFR, EIF4G3, EIF5B, ELAC2, EMB, EML2, ENDOG, ENOPH1, EPG5, EPHB2, ERLEC1, ERLIN1, EVI2A, EXOC6, FABP3, FAHD1, FAHD2B, FAIM, FAM114A2, FAM177A1, FAM221A, FAM81A, FASTKD4, FDPS, FKBP9, FLOT2, FUCA2, GAK, GALK1, GBA2, GCLM, GDAP1, GDI2, GFAP, GGH, GIGYF2, GIT1, GLTP, GMIP, GMPPB, GNA13, GNAZ, GNL3, GNS, GOPC, GOSR1, GOSR2, GPNMB, GPR37, GPX1, GSDME, GSS, GSTP1, HARS2, HERC1, HIBADH, HINT1, HMBS, HMOX2, HOMER1, HSDL1, HSPA5, HYI, IARS2, ICA1L, ILDR2, INPP4A, ITIH3, ITSN2, KCTD10, KCTD21, KHK, KIAA0319L, KIAA0513, KIAA1549, KIFBP, KIFC2, KLHDC9, KYAT3, LACTB, LAP3, LARP6, LGALS3, LIME1, LIN7A, LMAN2L, LMOD1, LRP4, LRRC57, LRSAM1, LSM1, LY6H, LYRM2, LYRM4, LYRM9, MAIP1, MAP2K5, MAPK10, MAPRE3, MAPT, MBLAC2, MCTP1, MDH2, ME1, MERTK, METTL13, MGST1, MKRN1, MKRN2, MLEC, MMAB, MMS19, MOBP, MOGS, MRPL9, MTSS2, MVB12B, MVK, MYDGF, MYO1E, MYRIP, NAGA, NASP, NAXD, NCAM1, NCK1, NCOA7, NDRG4, NDUFA6, NDUFAF7, NECAB1, NEFM, NEK4, NEK9, NGEF, NMRK1, NMT1, NMT2, NOS1, NPTXR, NRDC, NSF, NT5C1A, NT5C3A, NTRK2, NUBP2, NUDCD1, NUDCD3, OGFOD2, OMG, OPA1, ORC4, P2RX7, PAAF1, PACS1, PACSIN1, PACSIN2, PACSIN3, PADI2, PALS2, PANK2, PANK4, PARP10, PAWR, PBXIP1, PCLO, PCMT1, PDF, PDHA1, PDIA3, PDLIM2, PDP1, PDXDC1, PEAK1, PEBP1, PGS1, PICK1, PIK3CD, PIK3IP1, PIP4K2C, PISD, PITPNM2, PKP4, PLCB3, PLCD3, PLCG1, PLCH2, PLEC, PLEKHA2, PLEKHB1, PLXDC2, PLXNA4, PMM1, PPFIA3, PPIP5K2, PPL, PPM1J, PPP1R14B, PPP1R14C, PPP1R21, PPP2R2A, PPP3CC, PPTC7, PRDX6, PRKAR2A, PRKCA, PRPSAP2, PSMB4, PTGES3L-AARSD1, PTPA, PTPN1, PTPRF, PXK, PYROXD2, QPCT, RAB18, RAB27B, RAB29, RAB3C, RAB5A, RAB5B, RAB6A, RAB8B, RALY, RAPH1, RASA1, RASA2, RASGRP1, RDH11, RETREG2, RETSAT, RFTN1, RGS6, RHOA, RHOF, RHOT2, RHPN2, RIN2, RNF114, RNF141, RNPEP, RRAS2, RTF2, RTN1, SARM1, SBF1, SBF2, SCFD1, SCGN, SCRN3, SCYL1, SEPTIN4, SERGEF, SGSM1, SGTB, SH3GL1, SH3GL3, SIPA1L1, SLC1A1, SLC20A2, SLC25A12, SLC25A13, SLC25A24, SLC30A3, SLC30A9, SLC38A3, SLC44A2, SLC4A8, SLC7A6, SLC7A8, SMPD3, SNAP91, SNF8, SNPH, SNX16, SNX19, SNX32, SOAT1, SORBS3, SPATA2, SPATA33, SPATS2L, SPECC1, SPTBN2, STARD3, STAT6, STAU1, STK24, STK32C, STMN1, STUM, STX1B, STX4, STX6, STXBP3, STXBP5, SULT1A2, SULT4A1, SUN2, SYN2, SYT13, TARS2, TBC1D13, TBC1D4, TFAM, TGOLN2, THEM4, TKT, TMEM120A, TMEM120B, TMEM25, TMEM33, TMEM65, TMX1, TOLLIP, TOPAZ1, TRAF3, TRAF6, TRIO, TSFM, TSLIG3C, TTC19, TWF2, TXNDC12, TXNDC5, UBAP2, UBE2Z, UBQLN4, UBXN2B, UROS, USP19, USP24, VAC14, VAMP2, VAT1, VCAN, VCL, VKORC1, VPS4A, VWA5B2, WNK2, XPNPEP1, XRCC6, YWHAH, ZFYVE1, ZFYVE21, ZMAT2

Column: 41467_2022_31873_MOESM3_ESM.xlsx-Data_S4-Unnamed_3; 41467_2022_31873_MOESM3_ESM.xlsx-Data_S5-Unnamed_1
Caption: a causal role in each trait by integrating 722 deep human brain proteomes (Table **S1**)  Supplementary Data 1-17
Genes (486): AAGAB, ABCA5, ABCB9, ABCF3, ABCG2, ACADM, ACADVL, ACE, ACOT1, ACOX2, ACP6, ACSS2, ACTR1B, ADAM10, ADAM11, ADAM23, ADCY3, ADCY9, ADD3, ADK, ADO, AKAP7, AKT3, ALG5, ALPL, ANKRD45, ANO5, AP3B2, ARFGEF2, ARHGAP1, ARHGAP12, ARHGEF25, ARL2, ARL3, ARL6IP4, ARSA, ASAP1, ASPHD1, ATG2B, ATG7, ATP13A1, ATP2B2, AVL9, B3GLCT, BAG5, BLOC1S2, BLTP1, BLTP3A, BMERB1, BOLA1, BSN, CACNA2D2, CACNB3, CALB2, CALCRL, CALU, CAMK2G, CAMKK2, CAMLG, CAPG, CARM1, CARS1, CBR3, CCDC136, CCDC6, CCDC85A, CCDC90B, CCDC92, CCS, CCSAP, CD2AP, CD38, CDC42BPA, CDH13, CDH8, CENPV, CEP170, CFH, CFHR2, CGREF1, CHMP1A, CHMP2A, CHMP3, CHORDC1, CISD2, CKAP5, CKB, CLCN3, CNN3, CNNM2, CNTN2, CORO1A, CORO1C, CORO7, CPD, CPLX1, CPNE1, CPNE7, CRACDL, CSE1L, CTNND1, CTPS1, CTSB, CTSF, CTSH, CTU2, CUL2, CUL9, CWF19L1, CXADR, CYLD, CYP27A1, CZIB, DAGLA, DARS2, DCAF6, DCAKD, DCC, DENND1A, DEPTOR, DGKI, DGKZ, DIP2A, DIP2B, DIP2C, DLGAP2, DLST, DNAJA3, DNAJA4, DNAJB4, DOC2A, DOCK5, DPY19L1, DPYSL4, DPYSL5, DTD1, DTNB, DUS2, DYNLL1, EEFSEC, EFNA3, EGFR, EIF4G3, EIF5B, ELAC2, EMB, EML2, ENDOG, ENOPH1, EPG5, EPHB2, ERLEC1, ERLIN1, EVI2A, EXOC6, FABP3, FAHD1, FAHD2B, FAIM, FAM114A2, FAM177A1, FAM221A, FAM81A, FASTKD4, FDPS, FKBP9, FLOT2, FUCA2, GAK, GALK1, GBA2, GCLM, GDAP1, GDI2, GFAP, GGH, GIGYF2, GIT1, GLTP, GMIP, GMPPB, GNA13, GNAZ, GNL3, GNS, GOPC, GOSR1, GOSR2, GPNMB, GPR37, GPX1, GSDME, GSS, GSTP1, HARS2, HERC1, HIBADH, HINT1, HMBS, HMOX2, HOMER1, HSDL1, HSPA5, HYI, IARS2, ICA1L, ILDR2, INPP4A, ITIH3, ITSN2, KCTD10, KCTD21, KHK, KIAA0319L, KIAA0513, KIAA1549, KIFBP, KIFC2, KLHDC9, KYAT3, LACTB, LAP3, LARP6, LGALS3, LIME1, LIN7A, LMAN2L, LMOD1, LRP4, LRRC57, LRSAM1, LSM1, LY6H, LYRM2, LYRM4, LYRM9, MAP2K5, MAPK10, MAPRE3, MAPT, MBLAC2, MCTP1, MDH2, ME1, MERTK, METTL13, MGST1, MKRN1, MKRN2, MLEC, MMAB, MMS19, MOBP, MOGS, MRPL9, MTSS2, MVB12B, MVK, MYDGF, MYO1E, MYRIP, NAGA, NASP, NAXD, NCAM1, NCK1, NCOA7, NDRG4, NDUFA6, NDUFAF7, NECAB1, NEFM, NEK4, NEK9, NGEF, NMRK1, NMT1, NMT2, NOS1, NPTXR, NRDC, NSF, NT5C1A, NT5C3A, NTRK2, NUBP2, NUDCD1, NUDCD3, OGFOD2, OMG, OPA1, ORC4, P2RX7, PAAF1, PACS1, PACSIN1, PACSIN2, PACSIN3, PADI2, PANK2, PANK4, PARP10, PAWR, PBXIP1, PCLO, PCMT1, PDF, PDHA1, PDIA3, PDLIM2, PDP1, PDXDC1, PEAK1, PEBP1, PGS1, PICK1, PIK3CD, PIK3IP1, PIP4K2C, PISD, PITPNM2, PKP4, PLCB3, PLCD3, PLCG1, PLCH2, PLEC, PLEKHA2, PLEKHB1, PLXDC2, PLXNA4, PMM1, PPFIA3, PPIP5K2, PPL, PPM1J, PPP1R14B, PPP1R14C, PPP1R21, PPP2R2A, PPP3CC, PPTC7, PRDX6, PRKAR2A, PRKCA, PRPSAP2, PSMB4, PTGES3L-AARSD1, PTPA, PTPN1, PTPRF, PXK, PYROXD2, QPCT, RAB18, RAB27B, RAB29, RAB3C, RAB5A, RAB5B, RAB6A, RAB8B, RALY, RAPH1, RASA1, RASA2, RASGRP1, RDH11, RETREG2, RETSAT, RFTN1, RGS6, RHOA, RHOF, RHOT2, RHPN2, RIN2, RNF114, RNF141, RNPEP, RRAS2, RTF2, RTN1, SARM1, SBF1, SBF2, SCFD1, SCGN, SCRN3, SCYL1, SEPTIN4, SERGEF, SGSM1, SGTB, SH3GL1, SH3GL3, SIPA1L1, SLC1A1, SLC20A2, SLC25A12, SLC25A13, SLC25A24, SLC30A3, SLC30A9, SLC38A3, SLC44A2, SLC4A8, SLC7A6, SLC7A8, SMPD3, SNAP91, SNF8, SNPH, SNX16, SNX19, SNX32, SOAT1, SORBS3, SPATA2, SPATA33, SPATS2L, SPECC1, SPTBN2, STARD3, STAT6, STAU1, STK24, STK32C, STMN1, STUM, STX1B, STX4, STX6, STXBP3, STXBP5, SULT1A2, SULT4A1, SUN2, SYN2, SYT13, TARS2, TBC1D13, TBC1D4, TFAM, TGOLN2, THEM4, TKT, TMEM120A, TMEM120B, TMEM25, TMEM33, TMEM65, TMX1, TOLLIP, TOPAZ1, TRAF3, TRAF6, TRIO, TSFM, TSLIG3C, TTC19, TWF2, TXNDC12, TXNDC5, UBAP2, UBE2Z, UBQLN4, UBXN2B, UROS, USP19, USP24, VAC14, VAMP2, VAT1, VCAN, VCL, VKORC1, VPS4A, VWA5B2, WNK2, XPNPEP1, XRCC6, YWHAH, ZFYVE1, ZFYVE21, ZMAT2

Column: 41467_2022_31873_MOESM3_ESM.xlsx-Data_S6-Supplementary_Data_6_Expression_in_different_brain_regions_of_the_13_causal_proteins_shared_between_the_psychiatric_and_neurodegenerative_diseases
Caption: a causal role in each trait by integrating 722 deep human brain proteomes (Table **S1**)  Supplementary Data 1-17
Genes (13): ACE, ADAM10, ADK, AKT3, CCDC6, DOC2A, HSDL1, MAPT, MTSS2, SPATA2, STX1B, STXBP3, VKORC1

Column: 41467_2022_31873_MOESM3_ESM.xlsx-Data_S7-Supplementary_Data_7_Expression_of_all_causal_proteins_in_specific_cell_types
Caption: a causal role in each trait by integrating 722 deep human brain proteomes (Table **S1**)  Supplementary Data 1-17
Genes (335): AAGAB, ABCA5, ABCB9, ACADM, ACADVL, ACOX2, ACP6, ACSS2, ACTR1B, ADAM10, ADAM11, ADAM23, ADCY3, ADCY9, ADD3, ADK, ADO, AKAP7, AKT3, ALPL, ANKRD45, ANO5, AP3B2, ARFGEF2, ARHGAP1, ARHGAP12, ARHGEF25, ARL3, ARSA, ASAP1, ATG2B, ATG7, ATP2B2, AVL9, BAG5, BLTP1, BLTP3A, BMERB1, BSN, CACNA2D2, CACNB3, CALB2, CALCRL, CAMK2G, CAMKK2, CAMLG, CAPG, CARM1, CBR3, CCDC136, CCDC6, CCDC85A, CCDC90B, CCDC92, CCS, CCSAP, CD2AP, CD38, CDC42BPA, CDH13, CDH8, CENPV, CGREF1, CHMP1A, CHMP3, CKAP5, CKB, CLCN3, CNN3, CNNM2, CNTN2, CORO1A, CORO1C, CPLX1, CRACDL, CTNND1, CTSB, CTSF, CTSH, CUL9, CXADR, CYP27A1, DAGLA, DCAF6, DCAKD, DCC, DENND1A, DEPTOR, DGKI, DGKZ, DIP2B, DIP2C, DLGAP2, DLST, DNAJA3, DNAJA4, DOC2A, DOCK5, DPY19L1, DPYSL5, DTD1, DTNB, DYNLL1, EEFSEC, EGFR, EIF4G3, EMB, EML2, EPHB2, ERLEC1, EVI2A, EXOC6, FABP3, FAM81A, FKBP9, FLOT2, GAK, GBA2, GCLM, GDAP1, GFAP, GIGYF2, GLTP, GMIP, GNA13, GNAZ, GNL3, GNS, GOSR1, GPNMB, GPR37, GPX1, GSDME, GSTP1, HERC1, HIBADH, HINT1, HOMER1, HSDL1, HSPA5, ICA1L, ILDR2, INPP4A, KIAA0319L, KIAA0513, KIAA1549, KIFC2, KLHDC9, LAP3, LARP6, LGALS3, LIN7A, LMOD1, LRP4, LRRC57, LY6H, LYRM4, MAP2K5, MAPK10, MAPRE3, MBLAC2, MCTP1, MDH2, ME1, MERTK, MGST1, MKRN1, MKRN2, MLEC, MOBP, MTSS2, MVB12B, MYO1E, MYRIP, NASP, NCAM1, NCK1, NCOA7, NDRG4, NDUFAF7, NECAB1, NEFM, NEK4, NEK9, NGEF, NMT1, NMT2, NOS1, NPTXR, NRDC, NSF, NT5C3A, NTRK2, NUDCD3, OMG, OPA1, ORC4, P2RX7, PACS1, PACSIN1, PACSIN2, PADI2, PALS2, PANK2, PARP10, PAWR, PBXIP1, PCLO, PCMT1, PDP1, PDXDC1, PEAK1, PEBP1, PIK3CD, PIK3IP1, PIP4K2C, PISD, PITPNM2, PKP4, PLCB3, PLCD3, PLCG1, PLCH2, PLEC, PLEKHA2, PLEKHB1, PLXDC2, PLXNA4, PPFIA3, PPIP5K2, PPL, PPP1R14C, PPP1R21, PPP2R2A, PPP3CC, PRDX6, PRKAR2A, PRKCA, PTPA, PTPRF, PXK, PYROXD2, QPCT, RAB18, RAB27B, RAB3C, RAB5A, RAB6A, RAB8B, RAPH1, RASA1, RASA2, RASGRP1, RDH11, RETREG2, RFTN1, RGS6, RHPN2, RIN2, RRAS2, RTN1, SARM1, SBF2, SCFD1, SCRN3, SEPTIN4, SERGEF, SGSM1, SGTB, SH3GL1, SH3GL3, SIPA1L1, SLC1A1, SLC20A2, SLC25A12, SLC25A13, SLC30A3, SLC30A9, SLC38A3, SLC44A2, SLC7A6, SLC7A8, SMPD3, SNAP91, SNPH, SNX19, SNX32, SOAT1, SORBS3, SPATA2, SPATS2L, SPECC1, SPTBN2, STARD3, STAT6, STAU1, STK32C, STMN1, STUM, STX1B, STXBP3, STXBP5, SULT4A1, SUN2, SYN2, SYT13, TBC1D4, TGOLN2, THEM4, TKT, TMEM120A, TMEM120B, TMEM25, TMEM33, TMEM65, TMX1, TOLLIP, TRAF3, TRIO, TTC19, TXNDC12, UBAP2, UBE2Z, UBQLN4, UBXN2B, UROS, USP24, VCAN, VCL, VPS4A, WNK2, XRCC6, YWHAH, ZFYVE21, ZMAT2

Column: 41467_2022_31873_MOESM3_ESM.xlsx-Data_S7-Unnamed_1
Caption: a causal role in each trait by integrating 722 deep human brain proteomes (Table **S1**)  Supplementary Data 1-17
Genes (334): AAGAB, ABCA5, ABCB9, ACADM, ACADVL, ACOX2, ACP6, ACSS2, ACTR1B, ADAM10, ADAM11, ADAM23, ADCY3, ADCY9, ADD3, ADK, ADO, AKAP7, AKT3, ALPL, ANKRD45, ANO5, AP3B2, ARFGEF2, ARHGAP1, ARHGAP12, ARHGEF25, ARL3, ARSA, ASAP1, ATG2B, ATG7, ATP2B2, AVL9, BAG5, BLTP1, BLTP3A, BMERB1, BSN, CACNA2D2, CACNB3, CALB2, CALCRL, CAMK2G, CAMKK2, CAMLG, CAPG, CARM1, CBR3, CCDC136, CCDC6, CCDC85A, CCDC90B, CCDC92, CCS, CCSAP, CD2AP, CD38, CDC42BPA, CDH13, CDH8, CENPV, CGREF1, CHMP1A, CHMP3, CKAP5, CKB, CLCN3, CNN3, CNNM2, CNTN2, CORO1A, CORO1C, CPLX1, CRACDL, CTNND1, CTSB, CTSF, CTSH, CUL9, CXADR, CYP27A1, DAGLA, DCAF6, DCAKD, DCC, DENND1A, DEPTOR, DGKI, DGKZ, DIP2B, DIP2C, DLGAP2, DLST, DNAJA3, DNAJA4, DOC2A, DOCK5, DPY19L1, DPYSL5, DTD1, DTNB, DYNLL1, EEFSEC, EGFR, EIF4G3, EMB, EML2, EPHB2, ERLEC1, EVI2A, EXOC6, FABP3, FAM81A, FKBP9, FLOT2, GAK, GBA2, GCLM, GDAP1, GFAP, GIGYF2, GLTP, GMIP, GNA13, GNAZ, GNL3, GNS, GOSR1, GPNMB, GPR37, GPX1, GSDME, GSTP1, HERC1, HIBADH, HINT1, HOMER1, HSDL1, HSPA5, ICA1L, ILDR2, INPP4A, KIAA0319L, KIAA0513, KIAA1549, KIFC2, KLHDC9, LAP3, LARP6, LGALS3, LIN7A, LMOD1, LRP4, LRRC57, LY6H, LYRM4, MAP2K5, MAPK10, MAPRE3, MBLAC2, MCTP1, MDH2, ME1, MERTK, MGST1, MKRN1, MKRN2, MLEC, MOBP, MTSS2, MVB12B, MYO1E, MYRIP, NASP, NCAM1, NCK1, NCOA7, NDRG4, NDUFAF7, NECAB1, NEFM, NEK4, NEK9, NGEF, NMT1, NMT2, NOS1, NPTXR, NRDC, NSF, NT5C3A, NTRK2, NUDCD3, OMG, OPA1, ORC4, P2RX7, PACS1, PACSIN1, PACSIN2, PADI2, PANK2, PARP10, PAWR, PBXIP1, PCLO, PCMT1, PDP1, PDXDC1, PEAK1, PEBP1, PIK3CD, PIK3IP1, PIP4K2C, PISD, PITPNM2, PKP4, PLCB3, PLCD3, PLCG1, PLCH2, PLEC, PLEKHA2, PLEKHB1, PLXDC2, PLXNA4, PPFIA3, PPIP5K2, PPL, PPP1R14C, PPP1R21, PPP2R2A, PPP3CC, PRDX6, PRKAR2A, PRKCA, PTPA, PTPRF, PXK, PYROXD2, QPCT, RAB18, RAB27B, RAB3C, RAB5A, RAB6A, RAB8B, RAPH1, RASA1, RASA2, RASGRP1, RDH11, RETREG2, RFTN1, RGS6, RHPN2, RIN2, RRAS2, RTN1, SARM1, SBF2, SCFD1, SCRN3, SEPTIN4, SERGEF, SGSM1, SGTB, SH3GL1, SH3GL3, SIPA1L1, SLC1A1, SLC20A2, SLC25A12, SLC25A13, SLC30A3, SLC30A9, SLC38A3, SLC44A2, SLC7A6, SLC7A8, SMPD3, SNAP91, SNPH, SNX19, SNX32, SOAT1, SORBS3, SPATA2, SPATS2L, SPECC1, SPTBN2, STARD3, STAT6, STAU1, STK32C, STMN1, STUM, STX1B, STXBP3, STXBP5, SULT4A1, SUN2, SYN2, SYT13, TBC1D4, TGOLN2, THEM4, TKT, TMEM120A, TMEM120B, TMEM25, TMEM33, TMEM65, TMX1, TOLLIP, TRAF3, TRIO, TTC19, TXNDC12, UBAP2, UBE2Z, UBQLN4, UBXN2B, UROS, USP24, VCAN, VCL, VPS4A, WNK2, XRCC6, YWHAH, ZFYVE21, ZMAT2

Column: 41467_2022_31873_MOESM3_ESM.xlsx-Data_S8-Unnamed_1
Caption: a causal role in each trait by integrating 722 deep human brain proteomes (Table **S1**)  Supplementary Data 1-17
Genes (118): AAGAB, ABCB9, ACOT1, ADAM10, ADK, AKT3, ARSA, ASAP1, ATP2B2, BAG5, CAMLG, CAPG, CCDC136, CCDC6, CD2AP, CEP170, CKAP5, CNN3, CPLX1, CTPS1, CTSB, CUL2, CXADR, CYLD, DENND1A, DLST, DNAJA3, DOC2A, EGFR, ENDOG, FAM81A, FASTKD4, FDPS, FLOT2, GAK, GNL3, GOSR1, GOSR2, GPNMB, GSTP1, HMOX2, HSDL1, HSPA5, ITSN2, KCTD10, KCTD21, LACTB, LAP3, LGALS3, LIME1, LRSAM1, MAPK10, MAPT, MDH2, MGST1, MRPL9, NECAB1, NEFM, NEK4, NMT1, NSF, OPA1, PAAF1, PACSIN1, PARP10, PBXIP1, PCMT1, PDHA1, PDIA3, PDP1, PEBP1, PLCG1, PLEC, PMM1, PPTC7, PRDX6, PRKAR2A, PRKCA, PTPA, PTPRF, QPCT, RAB5A, RAB6A, RHOA, RHOT2, RNF114, RTF2, SARM1, SCFD1, SH3GL3, SLC25A12, SLC25A13, SLC25A24, SLC30A9, SOAT1, SORBS3, SPATA2, STAT6, STAU1, STX1B, STX4, STX6, STXBP3, STXBP5, TFAM, TGOLN2, TMEM120A, TMEM25, TRAF6, TSFM, TTC19, TXNDC12, UBAP2, UBXN2B, USP19, VAMP2, VCL, VKORC1

Column: 41467_2022_31873_MOESM3_ESM.xlsx-Data_S8-Unnamed_3
Caption: a causal role in each trait by integrating 722 deep human brain proteomes (Table **S1**)  Supplementary Data 1-17
Genes (55): AAGAB, ABCB9, ACOT1, ADAM10, ADK, AKT3, ARSA, ATP2B2, CAMLG, CAPG, CCDC136, CCDC6, CD2AP, CPLX1, CTPS1, CTSB, CXADR, CYLD, DOC2A, FAM81A, FDPS, FLOT2, GAK, GNL3, GPNMB, GSTP1, HSDL1, ITSN2, KCTD21, LACTB, LIME1, MAPT, PBXIP1, PDHA1, PDIA3, PPTC7, QPCT, RAB6A, RHOT2, RNF114, RTF2, SCFD1, SPATA2, STAT6, STAU1, STX1B, STX6, STXBP3, TFAM, TGOLN2, TMEM25, TRAF6, TTC19, UBAP2, VKORC1

Column: 41467_2022_31873_MOESM3_ESM.xlsx-Data_S8-Unnamed_4
Caption: a causal role in each trait by integrating 722 deep human brain proteomes (Table **S1**)  Supplementary Data 1-17
Genes (27): ACOT1, ADAM10, CAMLG, CD2AP, DENND1A, EGFR, ENDOG, FASTKD4, LACTB, LAP3, NEK4, PAAF1, PEBP1, RAB5A, RAB6A, RHOT2, SARM1, SH3GL3, SLC25A12, STX1B, STX4, STX6, STXBP3, TFAM, TMEM120A, TRAF6, VAMP2

Column: 41467_2022_31873_MOESM3_ESM.xlsx-Data_S8-Unnamed_5
Caption: a causal role in each trait by integrating 722 deep human brain proteomes (Table **S1**)  Supplementary Data 1-17
Genes (22): ACOT1, ASAP1, CAMLG, CUL2, DNAJA3, GAK, HMOX2, HSPA5, KCTD10, LRSAM1, MAPT, NSF, PARP10, PCMT1, PMM1, PRKAR2A, STX1B, STX4, STXBP3, TFAM, TSFM, TXNDC12

Column: 41467_2022_31873_MOESM3_ESM.xlsx-Data_S8-Unnamed_6
Caption: a causal role in each trait by integrating 722 deep human brain proteomes (Table **S1**)  Supplementary Data 1-17
Genes (16): BAG5, CEP170, CNN3, CPLX1, DLST, FASTKD4, GPNMB, MGST1, PRDX6, PRKCA, PTPRF, SOAT1, STX4, STX6, TGOLN2, TSFM

Column: 41467_2022_31873_MOESM3_ESM.xlsx-Data_S8-Unnamed_7
Caption: a causal role in each trait by integrating 722 deep human brain proteomes (Table **S1**)  Supplementary Data 1-17
Genes (10): CD2AP, CXADR, EGFR, MAPT, MDH2, NEFM, RAB5A, SLC30A9, STAU1, STXBP5

Column: 41467_2022_31873_MOESM3_ESM.xlsx-Data_S8-Unnamed_8
Caption: a causal role in each trait by integrating 722 deep human brain proteomes (Table **S1**)  Supplementary Data 1-17
Genes (7): GOSR2, LGALS3, NSF, PDIA3, PTPA, SORBS3, UBXN2B

Column: 41467_2022_31873_MOESM3_ESM.xlsx-Data_S8-Unnamed_9
Caption: a causal role in each trait by integrating 722 deep human brain proteomes (Table **S1**)  Supplementary Data 1-17
Genes (6): GOSR1, NECAB1, PLCG1, SLC25A24, TGOLN2, VCL

Column: 41467_2022_31873_MOESM3_ESM.xlsx-Data_S11-Unnamed_2; 41467_2022_31873_MOESM3_ESM.xlsx-Data_S12-Supplementary_Data_12_Unique_causal_mRNAs_for_each_brain_trait_and_shared_causal_mRNAs_between_examined_traits
Caption: a causal role in each trait by integrating 722 deep human brain proteomes (Table **S1**)  Supplementary Data 1-17
Genes (661): ABCA8, ABHD15, ACADVL, ACBD4, ACHE, ACO1, ACOT1, ACOT13, ACOT8, ACP6, ACTR1B, ADAM10, ADD3, ADHFE1, ADO, ADORA2B, AGO2, AKIP1, ALG12, ALG14, ALG3, ALKBH8, ALOX15B, AMT, AMZ1, ANKHD1-EIF4EBP3, ANKRD10, ANKRD40, ANKRD9, APC2, APOC1, AREL1, ARHGAP1, ARHGAP19, ARIH2, ARL14EP, ARL17A, ARRDC1, ASAP1, ASPDH, ATOSA, ATP13A1, ATP23, ATP5MK, ATXN3, ATXN7, B3GLCT, B4GALNT1, B4GAT1, BBOX1, BBS1, BCHE, BCL2L1, BEND4, BEST3, BIN3, BLTP3B, BMP8B, BMPR1B, BTN3A2, C1QTNF4, C4A, C4orf50, C5orf63, C8orf58, CAB39L, CACNA1B, CACNA1I, CALB2, CALHM2, CALN1, CAND1, CAPG, CAPRIN2, CARF, CASQ1, CAVIN1, CC2D2A, CCDC32, CCDC50, CCDC6, CCDC62, CCDC68, CCDC71, CCDC88C, CCDC92, CCS, CD2AP, CD38, CD40, CD46, CD82, CD8A, CDAN1, CDC14B, CDC42SE2, CDCA5, CDH13, CDH6, CDIP1, CDK10, CDKN2B, CEBPZOS, CEP43, CEP57, CERS5, CGREF1, CHCHD5, CHMP3, CHPT1, CHST1, CLOCK, CNNM1, CNNM2, CNPPD1, CNTLN, COA5, COA8, COQ3, COQ8A, CORO7, COX7A1, CPEB1, CPNE7, CREB3L4, CRLF3, CSE1L, CTCF, CTDNEP1, CTNNA1, CUL9, CUX1, CYP2D6, CZIB, DARS2, DBNDD1, DCAF17, DCAKD, DDHD2, DESI1, DIRAS1, DISP3, DNAH10, DNMBP, DOCK4, DOP1B, DOT1L, DPF1, DPY19L1, DPY19L3, DPYSL5, DRAM1, DSTYK, DUS2, DYM, DYNC2I1, DYNC2LI1, DYNLL1, DYRK1A, E2F1, ECI2, EDEM2, EED, EEF1AKMT3, EFL1, EGFR, EIF2AK1, EIF2AK3, ELAC2, ELAPOR2, ENPP4, ENTREP3, EP300, EPHB2, ERBB2, ERCC2, ERCC8, ESYT2, ETS2, EVI5, EXOSC1, EZH2, FABP3, FADS1, FAHD2B, FAIM, FAM114A2, FAM171A1, FAM184B, FAM222B, FAM227A, FAM81A, FAM86B1, FAM8A1, FASTKD5, FBXL17, FBXO33, FBXO38, FCER1G, FCF1, FCGRT, FES, FKBP11, FOXN2, FRAT2, FUT2, FZD6, G2E3, GAL3ST3, GALNT10, GATAD2A, GATAD2B, GATB, GATC, GCC1, GEMIN7, GFM1, GGT7, GIGYF1, GIN1, GLCCI1, GLG1, GLIS3, GLTP, GMPPB, GNAI2, GNL3, GNPDA2, GOLGA1, GOPC, GOSR1, GOT2, GPC5, GPNMB, GPR135, GPR75, GPX1, GRM8, GSDME, GUF1, H2AJ, HARS1, HAUS4, HAX1, HCLS1, HCN3, HIBADH, HINT3, HLA-DQA1, HLA-DQB1, HLA-DRB5, HMBS, HNMT, HPCAL4, HSD3B7, HSPA9, HYAL1, HYDIN, HYI, ICA1L, IDUA, IFI27L2, IFT74, IKZF4, INCA1, INPP5B, INSYN2A, IP6K1, IREB2, ITGAX, ITPA, JRK, KANSL1, KAT8, KATNAL1, KBTBD2, KCNK3, KCNK6, KCNN3, KCTD21, KDM6B, KIAA0930, KIAA1143, KIF17, KIFBP, KLHL24, KNOP1, KNSTRN, KPNA2, KTN1, KYAT1, KYAT3, L3MBTL3, LAMTOR3, LARP6, LATS1, LETM2, LETMD1, LHPP, LIMK2, LMAN2L, LRFN5, LRP4, LRRC37A2, LRRC43, LRRC57, LRRC8A, LTBP3, LURAP1L, LYG1, LYSMD4, MAMSTR, MAN2A2, MAN2B2, MAP2K5, MAP3K7, MAPK3, MAU2, MAVS, MCHR1, MCM3AP, MDGA1, MED24, MED30, MED8, MEIOC, MEIS3, METTL16, METTL21A, MFF, MIEF1, MIEF2, MINDY2, MOBP, MOGS, MPHOSPH9, MRM2, MRPL34, MRPL43, MRPS31, MRPS33, MTCH2, MTERF1, MTMR2, MTRFR, MYH3, MYO15A, MYOM2, MYRIP, MZF1, NAA80, NABP1, NADK, NAGA, NBEAL1, NCOR1, NCSTN, NDUFA2, NDUFAF6, NDUFAF7, NEK4, NINL, NIP7, NMB, NOP58, NOS2, NPAT, NPM3, NPTXR, NR3C1, NRDC, NT5DC1, NUBP2, NUDCD3, NUP160, NUP50, NUP85, NUP88, NYAP1, OPRK1, OPRL1, ORC4, ORMDL3, OSMR, OTUD7A, PACSIN2, PACSIN3, PARL, PAWR, PCCB, PCDH18, PCDHA10, PCDHB2, PCDHGA2, PCDHGC3, PCGF3, PCNX1, PDCD5, PDIA3, PDLIM2, PEF1, PGAP3, PHF20, PIK3CD, PIM3, PIP4K2C, PJA2, PLCD3, PLCE1, PLCL1, PLEC, PLEKHB1, PLEKHG5, PLEKHM1, PLEKHM2, PLEKHO1, PLPP5, PLXDC1, PMVK, POC1B, POGZ, POLH, POLR1D, POLR2E, POLR2M, POU6F2, PPA2, PPFIA2, PPL, PPP1CB, PRKAR2A, PROCA1, PRPH2, PRR13, PSEN2, PSME4, PTK6, PTPN1, PTPRJ, PYGL, QPCT, QRICH1, RAB29, RABGAP1L, RAD9A, RARS1, RASAL2, RASD2, RASL12, RBBP5, RBL2, RBM6, RC3H1, RCBTB1, REEP3, RELT, RERE, RGS19, RHEBL1, RIF1, RIMS3, RIT1, RIT2, RNASEH2C, RNF111, RNF123, RNF180, RNF24, RNF4, RNF40, RPA3, RPGRIP1L, RPIA, RPL12, RPRD2, RPS11, RPS26, RSPO3, RSRC2, SACK1H, SAMD10, SBF2, SCARB2, SCFD1, SDK1, SELENOF, SELENOM, SEMA3B, SEMA3F, SEMA5B, SEMA6A, SEMA6C, SENP6, SENP7, SEPTIN1, SEPTIN10, SEPTIN11, SERGEF, SETD1A, SETD6, SF3B1, SGIP1, SGTB, SH3TC2, SHISA5, SIKE1, SLC12A5, SLC16A10, SLC16A8, SLC25A12, SLC25A24, SLC25A27, SLC2A4, SLC35F6, SLC35G2, SLC43A3, SLC49A3, SLC4A8, SLC7A6OS, SLC7A8, SLC9A8, SLCO1C1, SLF1, SLTM, SLU7, SLX4IP, SMDT1, SMIM14, SMIM19, SNF8, SNX11, SNX16, SNX17, SNX19, SNX32, SORBS3, SPATA2L, SPATA6, SPATS2, SPCS1, SPCS3, SPDYE5, SPG7, SPPL3, SPRY4, SPTLC2, SRI, SRP14, STAT6, STAU1, STK4, STOX1, STRC, STX4, STX6, STXBP5, SUCLG2, SUOX, SYT4, TAL1, TCF25, TCP10L, TECPR1, TFPI, THAP5, THBS3, THEM4, THNSL1, THOC5, THOC7, TIMP4, TIPIN, TLCD3B, TLCD4, TM2D1, TMCC3, TMEM163, TMEM216, TMEM223, TMEM229A, TMEM258, TMEM259, TMEM81, TNFRSF25, TNKS2, TOM1L2, TOMM34, TRAF3, TRAF3IP2, TRANK1, TREM2, TRIM33, TRIM47, TRIM8, TRMT61A, TSC22D4, TSFM, TSPAN15, TSPAN31, TTC28, TWSG1, TXNDC16, U2AF1L4, UBA6, UBE2D3, UBE2W, UBE2Z, UBOX5, UBXN2B, UGDH, ULK2, UNC13D, UNC45A, UNC79, UTP18, VPS29, VPS39, VPS4A, VRK1, VSIG2, VSTM2L, VWA1, VWA5B2, WBP2, WDR55, WNT2B, XPNPEP1, XPO1, YIPF4, YOD1, YPEL3, YWHAB, YWHAH, ZBTB25, ZBTB3, ZC3H7B, ZC3H8, ZCCHC7, ZDHHC21, ZFP62, ZFYVE28, ZKSCAN7, ZNF197, ZNF211, ZNF26, ZNF304, ZNF334, ZNF445, ZNF493, ZNF501, ZNF502, ZNF584, ZNF646, ZNF660, ZNF718, ZNF738, ZNF749, ZNF804A, ZNG1A, ZSWIM7, ZWILCH
